Source: Rummagene, which extracts columns of genes from supplementary tables. Genes are given as human symbols even where the study used another organism, and not in the table's order.

Genes (10): TGFBR2, MUC3A, RBMXL1, TTN, PABPC1, PABPC3, TUBB8, TPSAB1, OR2T8, MUC5B
Column: LSA-2022-01551_TableS8.xlsx-Table_S8-Supplementary_Table_S8_List_of_co-occurring_and_mutually_exclusive_genes_according_to_the_platinum_resistance_status

Genes (12): TP53, TUBB8, MUC12, PABPC1, ZNF717, KMT2C, SLC35G4, MUC3A, TTN, ADAMTS7, TFAM, MUC5AC
Column: LSA-2022-01551_TableS8.xlsx-Table_S8-Unnamed_1

Genes (20): USH2A, FLG, SYNE2, TTN, MUC17, NEB, HSPG2, MUC5B, DNAH11, MUC16, MACF1, DNAH17, SYNE1, AHNAK, OBSCN, LAMA5, AHNAK2, HMCN1, DST, PLEC
Column: LSA-2022-01551_TableS3.xlsx-Table_S3-Supplementary_Table_S3_Top_20_genes_scored_by_FLAGS

Genes (58): BRD7, CFTR, PABPC1, SLC9B1, TPSAB1, SLC24A1, EVPL, MAGEL2, OR2T8, PKD1, GBP7, RBMX, CSPG4, MUC12, TP53, AK2, GOLGA6L2, MUC3A, SPATA31F1, SULT1A2, RP1L1, ADGRE2, PI4KA, KMT2C, PABPC3, KDM6B, SLC35G5, TGFBR2, ZNF717, TUBB8, TPTE, TSKU, IQSEC2, HCRT, KRT38, MUC5AC, ASTE1, SLIT1, FOLH1, ZNF468, OXR1, FBN3, ADAMTS7, FRG2B, ANKRD36, SLC35G4, KRTAP5-7, IFITM3, PRAMEF2, VKORC1L1, YY1, DCHS1, LRP8, RBMXL1, TFAM, TUBB8B, ANKRD36C, TNS1
Column: LSA-2022-01551_TableS7.xlsx-Table_S7-Supplementary_Table_S7_Analysis_of_single_somatically_mutated_genes_according_to_the_platinum_resistance_status

Genes (78): PLXNB1, ZNF468, FBN3, USF3, CEP164, TDG, FRG2B, CDRT15, PABPC1, ADAMTS7, TUBB8B, PKD1, SCAF4, FKBP3, SLC35G4, KCNJ18, OTOP1, TGFBR2, VKORC1L1, ANKRD36C, OXR1, FOLH1, NBPF3, HRNR, FBXW10B, TYRO3, FAM111B, KMT2C, MST1, TRPV2, SULT1A2, EVPL, KDM6B, SLC9B1, DCHS1, KRTAP10-4, BRD7, ADGRE2, GGTLC2, RP1L1, CUBN, AK2, TSKU, SLC35G5, GBP7, ZNF717, POU6F2, AGAP6, KRTAP5-7, TUBB8, CFTR, MUC12, RBMXL1, SLC24A1, OR2T8, ASTE1, NF1, NALF2, TPSAB1, GOLGA6L2, CILP2, LRCOL1, MUC3A, TNS1, TFAM, CSPG4, RBMX, YY1, SLC5A11, MUC5AC, RPS15, SPATA31F1, ANKRD36, TP53, LTN1, TPTE, CNTNAP3, PABPC3
Column: LSA-2022-01551_TableS13.xlsx-Table_S13-Supplementary_Table_S13_Analysis_of_single_somatically_mutated_genes_according_to_the_histological_subtype

Genes (1191): OR11H4, NCF1, CLRN2, PDHA2, PEAK3, SRRM2, TRAPPC8, SMAD4, SPATA9, KLRC4, MAP3K3, EIF4G1, SLC25A30, SHISA9, MARK2, CCDC198, ARMC10, POLR2I, NAA35, RFX6, STIM1, FAM90A1, TOMM40L, KLHDC7B, YEATS2, RAPSN, PROSER3, ZNF260, OTOA, ARMC8, CELSR3, UGT2B28, CPE, CCN4, SLC44A2, ZP3, FNBP1, ATP2A2, TLX3, NPTX2, TEP1, ORAI2, SLC25A1, EXT1, NUGGC, CGB2, GPR137, ZNF75D, UTS2, MSH4, BCAN, UTP14A, SERINC3, PCM1, DISC1, UBE2U, ASPSCR1, CGAS, PIK3CB, EVA1C, ARPP21, CHMP4B, BMP10, SNRPN, CUL4A, PHETA1, TWF2, IDUA, TOP2A, SPEF1, P3H1, DDX5, C10orf95, HNRNPCL2, RPL26, CHD7, CCDC61, KPNB1, HDX, CTTNBP2, EIF2B4, GYPA, AGMO, SEC11C, AICDA, MAD1L1, NF2, RGPD4, IQGAP2, CCDC81, ABCC11, EIF4A1, DENND5A, PTTG1IP, GRM2, PPP2R3C, NWD1, NDUFV2, CDH22, GOLGA8S, HGF, MYO1A, PRKDC, KHDC1, MACF1, TREH, NALF2, STAT6, NPAS3, CHRNA5, RAD51AP2, RGS11, MAST2, NRXN2, SNAP91, TBX20, FAM13A, CHRNA9, NFASC, P2RX6, RAB26, DNMT1, DDC, FOXP3, ABCA10, UPRT, MYH13, CDH1, RIPPLY3, BTNL3, CDH5, PADI3, TXNRD2, SHANK3, NKX2-5, TINF2, FGF23, MEIKIN, PWWP2B, FAM184A, PAPOLG, MTPAP, RGS3, RIMBP2, MINDY2, KIF21B, STAT5A, C12orf43, KCNN4, CHAF1A, AGBL5, WNK2, TBC1D16, FBXW4, LTBR, CIRSR, CHD1, ATP1B2, BICC1, SOCS4, USH1G, VHL, UBE2Z, FOXS1, MYBBP1A, RARB, SPEG, ARID2, PURA, ZMYM3, FGFBP3, GTF3C4, LHPP, NDN, ADAM7, MTNAP1, ASIC5, STMP1, SH3D19, LRRTM4, USP14, ARX, SLC41A2, RIN3, RIPK1, SLC1A5, WDR72, BSPH1, MYO10, ARFGAP2, SLC38A1, MAP4K5, FARP1, XCL2, FZD2, PPIAL4G, LTBP3, CENPP, TSR1, KAT2A, KANK3, ABHD6, MAPK3, RAB3D, EMILIN2, LMTK1, PRKAR1B, CD84, SLCO1B3, GATAD1, EARS2, RELT, FBXO9, PRDM5, SPATA20, MDGA1, FCGR2B, MS4A14, ST13, KIF25, SIX2, NOP9, CGB7, KCNE4, GPT, NELFB, OCA2, CDC14B, MANEAL, AXIN2, LDAH, NEK9, VCX3A, OGT, TACC2, YY2, NPHP4, SCAP, DCST1, HOXA11, IQCN, CD276, OR52A1, SEC14L5, IKZF3, ADD2, ARID3A, PBXIP1, B3GAT1, SETD1B, OR2T29, MBD4, BTNL9, RC3H2, OTOGL, ZNF20, MIS18BP1, SFI1, ZNF836, STAB2, SPATA19, FOXG1, TEX26, DCAF15, IGFBP7, TUT4, OXSR1, CDH19, ZNF486, SIN3B, GPR62, PCBP3, PYCR2, CYP11B1, ARHGEF19, ARHGAP44, MAPK12, STK36, CCDC178, VMA22, TOMM70, DCAKD, MAN2C1, XKR6, RNASE4, C2orf69, NCKAP1L, VWCE, FUT3, DNAAF2, APOL5, AFF3, MID2, RBP3, DOC2A, KIF9, FATE1, DIP2C, RFPL4A, CDCA2, MYORG, SMIM19, BAP1, TJAP1, TRMT2B, ZIC3, MGARP, STAP1, P4HA3, WNK3, SLC4A3, CCDC106, NLK, USP25, ERFE, NHERF2, MEGF8, OR4K1, ADGRB1, TOX, TULP2, PLD4, QSOX2, TENM3, PPP1R26, NFIX, PPFIA2, GDF2, AARS2, PPP3CC, SIVA1, USO1, AZI2, ZNF219, TANC2, NDUFAF7, CDK12, R3HCC1, PHLPP1, CDC25A, KCNJ4, TNFSF14, TCF7, CYTH3, KIAA0232, RPE65, ADAMTSL1, KCNN1, ITGA2, KLRF2, IL13, USP6, PSG3, SDK2, EFCAB7, CD300H, GSAP, RPAIN, PLXND1, CAPZB, UTS2R, HOXD12, WDR13, EPS8, NUDT21, DYRK4, CTDSPL2, AGAP9, PXK, SPACA6, CYP4B1, CDHR2, BAX, MICAL1, PRKACA, INKA1, VAT1L, CMTM8, AKT2, ADGRB2, MTRR, PPP3R2, OPRL1, DACH2, CCR9, FIGNL2, PAX8, SPTBN2, ZC2HC1B, PHLDA1, PKP3, C6, PLD6, FLG2, MYO18A, USP47, PDIA4, PPP1R3D, SEMA5B, XK, TMEM210, COL7A1, OSBPL8, EXOC5, CEPT1, ERCC4, NAPB, CDV3, UIMC1, HASPIN, FRMPD4, CABP4, ESPL1, JSRP1, SKOR1, FCGR2A, NR2C1, SKIDA1, ANOS1, GPR150, PRR29, GLRA2, ROCK2, SLC39A5, KIF26A, KCTD15, MCM3AP, FBXO3, IPO7, SIN3A, ZNF703, SLC25A28, IL37, GPR143, UBA1, ZNF596, ANAPC2, ZC3H12B, CPB1, SPAST, BSG, ANKFN1, CHKA, GTSE1, SLC4A8, MOGS, KCNH1, C1QL2, PILRA, IL16, PRAMEF1, PTGFRN, XYLT1, MSR1, CXCR5, CTSB, TNFRSF12A, OR5M3, RNGTT, BCL9L, CPXM2, ANO2, DNAAF1, CLDN5, PCDHB9, SCARA3, PMEPA1, C1orf87, MAPRE3, PCDHA7, GOLT1A, BLNK, TUBAL3, CCL26, PODNL1, MAP2K2, RAP1GAP2, CELSR2, EEF1AKMT3, HMCN1, SDC3, RASSF4, TANC1, BRICD5, STXBP4, EXOSC4, TRIP12, POLG, ABCA8, CDON, PLEKHA7, EPX, BORCS6, TTC32, IL1R2, SH3TC1, ENDOG, KRTAP10-7, PRSS22, JUNB, BSN, CFAP73, SALL1, FEZF1, PRDM15, MTMR2, OSTM1, STT3B, KMT5C, TBC1D8, ZFPM1, PRG4, MACC1, STRA6, MTA3, PLD2, FOXB2, H2AX, FGA, SIGLEC7, SKIC3, BABAM1, IKBKB, SLC25A11, SFTPB, SLC27A4, GRAMD1B, LOXL1, LRRC4B, NETO1, CATSPER2, SEZ6L2, CALCOCO2, FAM131C, SEMA3B, SLC32A1, FOXC2, F9, NIPAL1, TNS2, TMEM163, ARPC4, NFAM1, CDH15, MTM1, UBR3, KAT5, SLC25A21, CTNNA2, NMS, ANKRD66, RHBDL2, ADPGK, DLEC1, SLC25A16, SMAP2, L1TD1, NAF1, TSHZ1, PFKL, RASGRF2, CORO1A, C2CD2, PRKAR2A, ZXDB, IL12RB1, ZNF479, CATSPERT, DND1, MATN4, ALPK1, FAM53C, ZDHHC11B, TET3, SAMD3, AMHR2, NAB2, IL25, CHMP6, FOXD4L1, RBM44, MAN2B1, KCNJ6, RBM19, KDM5A, CCDC50, OPA1, ADGRD1, TNFAIP3, TGOLN2, TBC1D22A, TOP3B, ARID1B, GTPBP8, PLEKHG6, RASAL3, RP1, ZNF500, MAP4K4, GAGE2A, GUCY2D, SH2D6, CD177, SLCO1B1, PCDHA9, CASZ1, LMOD2, ANKS1B, CNOT3, CLASRP, SUPT16H, CNTN4, GRIPAP1, XDH, CIT, ASTN1, TRIL, NPHP1, OR4A15, MCAM, HSD3B1, SNRPB, SLF1, LAMC2, SON, NAV1, TBC1D30, ADAM15, HIP1R, SLAIN1, ORM1, RELN, NEDD1, COL4A6, ASB15, SPOUT1, PPRC1, COL5A2, MLXIPL, PLEKHA5, NUBP2, CXCL13, HOOK2, MAP3K10, MORF4L2, MPI, ADGRE3, TOPAZ1, SIM1, IRS4, TRANK1, PAQR4, EPHX2, UGT2B7, CCNE1, H6PD, ZIM2, ZFYVE28, ZNF581, PRAM1, TTLL4, DYTN, STK11IP, CLMB, ZC3H11D, CHD5, S1PR3, PSD4, ZNF597, SLC47A1, TIGD7, EGFLAM, OPN3, HHIPL1, KIF13B, BRD3, CNTN2, CNGA1, PXDNL, ABHD15, ZFTA, BEND5, COTL1, ACKR3, VPS13C, NKX2-3, ZBTB6, ZNF546, KCNK17, SOAT1, ATL2, KDELR1, IGF1R, KLHL4, SIGIRR, OR4D9, GSN, IL18BP, PCDHGC4, NEDD8, GTPBP1, SPATA13, OR5AK2, HES4, HGFAC, AQP4, DIO1, PCDHA10, CPT1C, CSNK2A2, TTLL6, SYT3, CSGALNACT2, SH3PXD2B, GFRA4, ANO6, RAP2B, TMEM209, PRAMEF19, SOX9, IL9, FRMD5, RGS14, SI, ABRAXAS2, ZFHX3, LRP6, TSGA10IP, OR11H2, GSPT2, NCAPH, ANGPTL6, FBXO45, PTPN7, ANXA2R, ZNF503, PAQR5, TMOD1, CCDC71L, OR8U3, PGAM4, TTYH2, CSNK1G3, PTK2B, KCTD3, SPNS3, TM9SF2, FMR1, AQP5, ARID4A, NDUFA5, STARD5, KCTD5, CNTNAP5, MRPL28, IGSF3, TRIM36, MAPK11, RTL3, STAT2, TXLNG, ZNF708, JAK2, BEAN1, MDH2, BCAS1, KRTAP10-6, TSNAXIP1, PLIN5, ALPP, OR13C2, ALKBH6, CHPF, ANKIB1, RGS7, VSTM5, JPH1, FURIN, ALB, ATG7, SLC13A2, SKIL, MOCOS, KRT77, KCNAB3, TRIM37, AK9, LIMA1, ITIH6, PTPRG, LDLRAD2, COASY, ATP13A3, SEPTIN9, NRIP2, ATAD3C, PDCD2, NEUROD2, DEFB125, ABCE1, SOWAHD, EPPK1, PNLIPRP1, ZNF518B, GDPD2, DOK3, EMC1, STX5, RIC1, NAP1L3, APOBR, WDR49, RBMS3, ZP1, TPGS1, ACBD4, ATAD5, IARS1, MRPL40, ILF3, SLC7A6, UBXN6, LRRC58, FBXO6, IAH1, CYLC1, NIN, JAKMIP1, ZNF675, HEPH, ACTN1, PRKG2, LSM10, MAMLD1, ZNF696, CSF2, GLG1, IL13RA2, RORB, HAL, FPGS, PAX9, PLA2G7, C1QTNF9, RP2, OSBPL1A, CD300LG, ITPRID1, HIC1, JMY, ADH5, KIAA1671, ASAP2, SPHK2, HMCES, FKBP9, TXK, INSM2, SHISA4, SCG2, PEX7, SMIM29, TMED5, ZBTB16, RBM48, CCKBR, USHBP1, OR2C3, HCFC1R1, KRABD3, ATAD2, OR1S2, IFNL2, DYNC2I1, STAT3, KIF17, CHSY3, VCX, CACNA2D1, EXOC6B, CA11, SLC19A1, CLIC6, OSBPL2, DMBT1, HYDIN, PGGT1B, PIERCE2, LRRIQ1, ZMAT5, ANKRD50, MBD3L2, OR51B6, ERVW-1, WNT7B, OR14A2, AMFR, SERBP1, COPS4, SYN1, BBOF1, THEM4, PCSK1N, KLHL2, PLA2G6, CPLANE2, AMBRA1, CKS2, TSPEAR, MTNR1B, NR1D1, NTN3, FKBP1B, UBN2, TMEM87A, YBEY, SEL1L3, CBR4, CDK9, TTPA, PRSS23, USP17L10, CYP4V2, RCOR2, XPC, DAB1, TENM4, DHX37, ZFR2, GATA5, MCUB, LRRC7, RNASE1, PGM3, KCNU1, THBS2, MAP4K1, BRAF, SBSPON, KDM3B, ST14, ZC3H7B, ZNF205, SLC8A1, KPRP, PPP2R1B, PLVAP, MYADML2, KRT6C, ESPN, SCAPER, FA2H, PALM2AKAP2, METTL2B, NOVA1, SMAD1, CYP2A7, CARS2, RARA, DCLK2, CSAD, LEMD2, SPMIP7, SHC1, CTAGE6, PFKFB1, SMIM21, NPRL3, TADA2B, ABCC2, PPID, CRAT, FKBP8, SLC25A35, SYCP2, KDM5B, MLF2, KRTAP4-7, IER5L, CDKN2D, SLC34A3, GPR35, NYNRIN, CYP17A1, C21orf91, BAZ1B, UTP20, GGT1, ZDHHC8, IL17B, CAD, MYOF, NTN5, PWWP3A, OR2A2, CYTIP, PHF11, TRIM11, ADCY2, VWDE, CPEB3, FOXQ1, GBA2, SLC2A1, HCN2, DENND5B, IL31, PDGFRB, ZMYND8, OR1I1, TXLNB, MTARC2, ZNF250, ZNF679, ENTPD3, CLDN2, NRP2, GALNT7, ANKRD36B, USP21, TAS2R5, PRKX, ZNF16, SPATA31D1, TRIO, RGMB, PLD5, ADAM23, ASIC1, PTK7, BCO1, SLFNL1, CATSPER4, SLC1A1, WDR59, PLK2, ENTREP1, GPR42, SBNO1, RNF7, RSPH6A, SMC2, MITD1, SFTPA2, RGS9, FUT5, CD68, KCNC3, SNRNP200, CMSS1, PITX2, HERPUD1, SH2B2, UGT2B11, CAVIN2, IL17RE, IPO11, NKIRAS1, CCDC107, HSDL1, NOS2, MLLT1, HSPBP1, PAOX, TMEM130, HK2, PLSCR3, ASF1A, SHISAL1, FUCA2, CALML4, PRPH, NOL8, MEX3D, ARHGAP33, KCNH3, UNC93A, PPARG, OSBPL11, EPS15, ACTA2, BIN3, CCDC7, TNKS, NEK1, NDST4, NAT14, LRRC55, SYT13, OR4A47, HJURP, RGCC, OR6C74, DOCK7, CHRDL2, POU2F3, SUCNR1, KRTAP12-1, RMI1, ICE2, LIMK1, FAAP100, TTC27, UBQLN3, ZNF208, NUTM2A, CFH, CRYBG2, MARVELD3, CFAP54, NTRK1, GFPT1, MAGEH1, FBN2, NLRP9, PCSK4, ATP12A, DMRT3, ADGB, TCF7L1, MAP3K11, RAB2B, ABHD12, NODAL, XPO5, SIPA1L1, AADACL3, PLCB4, OR7C1, GEN1, HS3ST2, TPH1, CHUK, IFT172, C8G, NOSIP, LSS, ACD, ZBTB7A, PAEP, KIF16B, THBS3, KSR2, KLRC1, FBLIM1, MCOLN3, HACD1, PDZD4, CLCN1, ADGRF4, TSEN2, RBX1, TLE2, YES1, DUOX2, RUFY2, ITGA2B, ATG4A, ZC3H11B, UNC80, RIOK3, FAM180A, KCNG2, TRIM28, DNAH9, DOCK3, ELK3, PER2, NPC1, NOA1, MYH8, POTEM, UNC13D, POU3F1, REXO1, ELP5, COL27A1, APRT, HELZ2, HES3, ZNF730, ABCB8, MKNK2, MLST8, RNF40, ACYP2, GUCY2C, COL24A1, DNHD1, TEX13A, OR10G6
Column: LSA-2022-01551_TableS10.xlsx-Table_S10-Unnamed_1

Paper: PMC9574568
